Paper: PMC11070099
Source: Rummagene, which extracts columns of genes from supplementary tables. Genes are given as human symbols even where the study used another organism, and not in the table's order.

Column: 12872_2024_3900_MOESM1_ESM.docx-3-target-gene
Genes (18): ATF1 BTBD7 CAND1 CBX3 CCDC18 CDC37L1 EPG5 GLCCI1 KLHL28 MSI2 PDE7A PHTF2 PPARGC1B PTEN RPA1 SDAD1 SP4 VKORC1L1

Column: 12872_2024_3900_MOESM1_ESM.docx-3-target-gene_1
Genes (18): ATG12 CDK12 DENND1B FANCF FKBP3 FRS2 FYCO1 IKZF2 KMT2A MBNL2 OXR1 PTPN13 S100PBP SRSF10 TASP1 TMEM181 ZBTB6 ZSCAN29

Column: 12872_2024_3900_MOESM1_ESM.docx-3-target-gene_2
Genes (18): ADAM12 AGO3 ATG2B MAST4 MIB1 MSANTD4 NFATC3 PBRM1 PCGF3 PRKAA1 SACS SCYL3 SON TIA1 TNRC6B TNRC6C USP37 ZNF264

Column: 12872_2024_3900_MOESM1_ESM.docx-3-target-gene_3
Genes (18): CILK1 EIF5A2 FBXL14 G3BP1 INPP4A KLF12 LYPLAL1 MFSD6 NAA25 NFYB NRIP1 OSBPL3 PDP2 PLA2G12A PREPL RAB22A RAP2B RBM26

Column: 12872_2024_3900_MOESM1_ESM.docx-3-target-gene_4
Genes (14): CEP41 FBXL17 LARP4 LMLN RECK SAMHD1 SEH1L SIKE1 SLC30A4 TRIM13 YPEL2 ZBTB38 ZCCHC14 ZNF518A
